Source: Rummagene, which extracts columns of genes from supplementary tables. Genes are given as human symbols even where the study used another organism, and not in the table's order.

Genes (6): AFM EEF1A2 KMT2B NIPBL PGAM4 SPARC
Column: Table_1.xlsx-SuppTab1-Unnamed_1
Caption: Click here for additional data file

Genes (7): AFM CEP152 ETAA1 FMOD GALK2 LTF PRSS56
Column: Table_1.xlsx-SuppTab3-Unnamed_1
Caption: Click here for additional data file

Genes (20): ALDOA APOC3 DEFA1 F13A1 FGA H2BC12L H4C1 HSP90AB1 ITIH3 JARID2 MYBPC2 NGFR PHF8 PLIN1 PPIA PSD3 SLC17A5 SLC4A1AP TPI1 VIM
Column: Table_1.xlsx-SuppTab4-Unnamed_1
Caption: Click here for additional data file

Genes (11): ALDOA CELSR2 EEF1A2 H2BC12L H4C1 HSP90AB1 JARID2 LDHB PSAP TPI1 YWHAZ
Column: Table_1.xlsx-SuppTab5-Unnamed_1
Caption: Click here for additional data file

Genes (18): DEFA1 EEF1A2 FGA HBA1 HR HSP90AB1 JARID2 LDHB MYBPC2 NGFR PHF8 PLIN1 PSD3 RBP4 SERPINA2 SLC17A5 TUBA1B YWHAZ
Column: Table_1.xlsx-SuppTab6-Unnamed_1
Caption: Click here for additional data file

Genes (25): ACTG1 ACTN1 ALDOA APOA2 CA1 CAT CLEC3B COL6A1 CTSD FGA FGB FGG FN1 FTL H2BC13 KNG1 MSN PRDX2 PRTN3 S100A8 SERPINA1 SERPINA3 TIMP1 TPI1 VIM
Column: Table_1.xlsx-SupTab7-Unnamed_1
Caption: Click here for additional data file

Genes (5): ALB APOA2 COL3A1 PZP SERPINF2
Column: Table_1.xlsx-SupTab8-Unnamed_1
Caption: Click here for additional data file

Genes (11): ARHGDIB CFI COL6A1 F2 FBLN1 ITIH3 KNG1 PZP SERPINA1 SERPINA10 TF
Column: Table_1.xlsx-SupTab9-Unnamed_1
Caption: Click here for additional data file

Genes (24): ACTN1 APOA2 ARHGDIB C3 CA1 CFI CTSC DEFA3 FGG ITIH3 MPO MSN ORM1 PLG PRDX2 S100A7A S100A8 S100A9 SERPINA1 SERPINA10 SERPINA3 TF THBS1 VIM
Column: Table_1.xlsx-SupTab10-Unnamed_1
Caption: Click here for additional data file

Genes (18): A1BG ACTG1 AFP CFI COL3A1 COL6A1 CTSD FGA FN1 GSN H2AJ ITIH1 KRT16 KRT2 KRT5 PLG PRDX2 THBS1
Column: Table_1.xlsx-SupTab11-Unnamed_1
Caption: Click here for additional data file

Genes (24): A1BG ACTG1 ACTN1 AFP APOA2 C3 CLEC3B COL3A1 COL6A1 COMP CTSC CTSD FGA FN1 GC H2AJ ITIH1 KRT16 KRT5 MSN PRDX2 SERPINA1 TF VIM
Column: Table_1.xlsx-SupTab12-Unnamed_1
Caption: Click here for additional data file

Paper: PMC9874147
